Paper: PMC10965919 (part 1 of 5)
Gene lists read by software from the paper's tables and supplementary files (Rummagene). Names were converted to human gene symbols, whatever the organism studied; row order is not kept.

Column: 41467_2024_46817_MOESM4_ESM.xlsx-4_UKB_MAGMA_genes-Data_4_Genome-wide_significant_8_83_10-7_genes_identified_through_MAGMA_in_UKB_per_MOSTest_run_sMRI_fMRI_dMRI_multimodal
Genes (1518): SMARCAD1 PBX2 TNFSF12-TNFSF13 LRRC17 TBC1D10B NFAT5 VPS9D1 SKIC2 RIT1 CDSN ENTREP3 SYBU ZBTB46 NBEAL1 ENSA LRP11 CNOT9 EFNA1 HRK KLF3 C1orf54 ANAPC10 FBXW12 EIF4G3 PRR30 SPPL2C COG4 DAAM2 DLL1 ANGPTL1 MICA TARS2 ERVMER34-1 KHK TACC3 NCAPD3 TAF6 AS3MT JAM3 PLCL1 USP46 MUC21 HYI ZNF398 SZT2 HBP1 MFSD2B YY1AP1 GALNT12 ITIH1 MIXL1 TM9SF4 OLA1 YLPM1 FADS3 POU3F3 PPT2 CDHR4 NAA25 RAPH1 ATRIP TMX2 CSTPP1 HLA-DQA1 SLX4IP TASOR CDH11 KANSL1 AGER SEPTIN1 DDX19A HFE SSH2 MED19 CELF4 EVI2B CPD ISCA1 KLHL29 C4orf36 PLEKHM1 PRDM16 ARIH2 PLS1 TP53BP2 CYSTM1 CFL1 AKR1A1 CHPT1 ZKSCAN8 CMPK1 CCND1 DENND6A PCGF6 ELP6 LRP8 CUX1 RC3H2 SPATA2L LTAP1 PSMA3 LEMD3 ATAD2B AKAP10 CHSY1 SHTN1 HIC1 HMGA2 RPS13 MTCH2 DHX32 HSD3B7 DAP3 DLGAP5 KDM4B MEIOC HSPA5 HLA-A SLC6A4 VKORC1 SETD1A MYRF STAG3 PPP1R18 MSH5 HEXIM2 PSENEN SALL1 SOX10 ADAMTS19 OVCA2 ZIC5 MRPL32 TMEM214 LY6G6C PCDH7 CEP120 SEMA4D PTPN1 SLC25A20 EHBP1L1 CDK6 EMX2 PSORS1C2 GMNC FCSK PTCH1 EMX1 FBXL20 LRRC41 KATNA1 PHC2 LY6G5C TNFSF13 ZNF142 TMEM273 SHLD3 MSX2 MAP4 PPIL4 ZSWIM6 FEN1 MADD DDX39B ARFGAP2 UQCR10 NMT1 CARF CD2BP2 HBEGF SPRY2 TRIM38 ID1 ASH1L CAMK2G CDKN2C PDE3B APCDD1 MFAP2 SMG6 RP1L1 STRADA SEPTIN9 PBRM1 NSRP1 ARHGAP1 ATF1 NEO1 NCK1 HECTD1 CKB SSBP4 TMIGD1 INAVA VEZT FURIN MYH10 XPR1 MEF2C HSPB6 RPL6 MUC1 CALCRL FNIP2 TRIM39-RPP21 MAP1LC3B SP1 VWA7 NT5DC2 SH2B1 MAPT RHOQ MCM7 TRAF3IP2 DLST INS-IGF2 SEM1 COQ10B ZNF574 TMEM81 KIAA0586 EIF3L BAG6 TMEM101 SDHB FGFR3 HLA-DQB1 NR2F1 PVRIG KIF20B ACYP2 LAMC2 TRIM23 HM13 MC1R EPHA3 KIF6 PRRC2A MAPRE3 TLK2 CYP27A1 DAXX PDLIM4 NUCB2 SLC45A4 NEU1 CPEB4 ATP13A2 PPIL2 PSMC3 MINAR2 ATG14 FADS2 HCN4 IGFLR1 TRIM32 NRM RABAC1 MPDU1 MCCD1 TP53I13 EPM2AIP1 CCDC88C STIMATE FAT3 CEP57 EGFL8 ZNF652 PAWR ACADVL DPEP1 CCDC51 C1QTNF4 NTAN1 DMRT3 ZNRF3 FIMP1 ACYP1 NDEL1 PDXDC1 STX6 IP6K2 PRKAR2A PDPR CLCN2 PLEKHH3 CRIM1 NFKBIL1 TPX2 NLN CEP112 DLG2 KDM2B TUBB SPCS1 NUP210L EXOSC9 HLA-B RAPGEF2 OTX2 LY6G6F HSPE1 ELL NINL SCAI USP1 BMP6 INPP5E ZNF425 PARP10 GPANK1 SUPT3H LPAR1 ABT1 H2BC13 MMP24 SIDT1 FNBP1L TANGO6 ATXN7 ZNF165 MDM4 PITPNM2 ANXA9 SLC45A3 ECE2 GAL3ST4 C6orf15 ANKS1A SLC16A8 SPI1 ZSCAN31 DCDC1 ZKSCAN5 PLCD4 PRDM6 RUNX1T1 NPHP3 SLC2A4 ALKBH5 KIAA1755 KIF18B MSRB3 DNAJC24 SACK1C BAIAP2L2 LAMTOR4 MAPK11 CZIB NAV3 HLA-C AP4M1 TMEM165 HCN3 HEY2 SLC4A1 WNT8B MON1A MRPL11 TIE1 POLR3B ANGPT1 CDC42BPA SKIDA1 ARHGAP27 STON1 USP4 MITF ERO1B TMEM129 EFNA4-EFNA3 PLXND1 RNF39 CHD3 ZNF276 CALML6 VEGFA CCDC17 CCNC ANKRD13B COA8 CNPY4 ELOVL1 STAG1 PRDX1 MICB CAMK2N2 TRMT61A NDUFB8 FRYL TRAFD1 FAM53B ST3GAL3 ERI1 RAB26 LSM2 TOM1L2 PROSER3 AGRN ERC2 STIL SNX24 RORA MEPCE DPYSL5 TG GIP SCHIP1 SLC20A2 LY6G6F-LY6G6D ADAMTS9 PLCD3 TRABD AGBL2 SCFD2 DPP4 SLC39A1 GPAT2 RHOC SLC4A10 LEO1 SNAPC4 INA WDR1 PLEKHA7 NR2F2 DACT1 SLC68A1 FBXL17 AP4S1 NASP DPYSL2 PTBP1 SGTB ZBTB32 NMNAT2 TNXB WIF1 DLK2 ZKSCAN3 GOLGA1 TBC1D5 MTMR9 SULT1A2 WBP1L REEP5 STRBP RNF185 MAPK3 DDX42 PARPBP SLC41A1 TLCD3B MSTO1 PPP4R3A AFF1 AGBL4 RAB34 OMG WDR46 SPATA33 PPP1R9B WDR12 NPM1 ATP5MF-PTCD1 ERCC6L2 MSRA STAU2 VARS1 HORMAD2 GIGYF1 ANK3 DSTYK WDR6 MUC22 ASB16 PRSS12 PSMC5 VSTM4 MAPRE1 P4HTM NME6 ZNF48 DDX6 IHO1 SUFU CALD1 KIAA1614 CTSB CHPF2 PKD1 LLGL1 FBXW8 EIF4A1 RBM5 INO80E TREX1 GBA2 LUZP1 NRP2 NR1H3 RPRD2 SNTB2 PGD ARHGAP33 MOB2 SLC35G5 ZKSCAN4 LEKR1 APOE CSNK2B GLI3 USP37 ANKHD1-EIF4EBP3 PRTG BLMH VPS35L KTN1 BCL2L1 PAPPA SLC12A8 SOX7 ENO4 LRRFIP2 TRPS1 BNIP3L RELA HSPD1 STN1 CPNE7 DOC2A SULT1A1 RILPL2 POU5F2 LIMA1 SLC39A13 BPTF SPNS1 PDE3A JAG1 SRP19 TSC22D2 ASAP1 CUEDC2 ZBTB20 ACVR2A MYO15A WDR75 OGFOD2 AMZ1 NUAK1 NFS1 HSPE1-MOB4 SERPIND1 PSORS1C1 PID1 VCL DDR1 MTRFR SETBP1 PRPF3 CCDC175 PHF1 LIN54 ZNF771 NICN1 TUBA1A PM20D1 POLR2F LAMB2 AGAP3 MOV10L1 NOSIP SEMA3A ADAMTS8 ECM1 TTC39A SETD2 SLF1 TSBP1 SLC60A2 ZFP57 CFB NUDT14 SHBG RNF123 EIF4ENIF1 ANKRD11 TUSC2 SEMA3F PKDCC DIP2B HAX1 ROCK2 TCF19 BTN3A2 ELAVL4 NCKIPSD PFDN1 SLC17A3 HSPA1A NCOA7 TMED10 CCDC66 CNNM2 CDC42SE2 TCF25 SMG7 UBE2G1 FAM186A ZC2HC1C LYRM7 SYT11 IGF1 KLHDC8B TBX6 FZD3 ATXN2L SLC50A1 ZSWIM7 PDF HAS3 PAPPA2 MYO16 NOL4L SLC26A6 MLH1 FIP1L1 SPDYE3 COX4I2 CPT2 RAD51B RAB29 PRICKLE2 GPC2 PXMP4 TMEM52 C22orf23 CPSF6 JTB NCR3 SNX32 MED8 BOLL LIMK2 RASL11B EGFR NOTCH4 KIF3B C8orf82 ENTR1 MLH3 CRTC2 DHX30 ACAD11 ACBD4 DNAJC1 PKD2 SLC35G2 TPM3 NBEAL2 KBTBD4 CDK12 DAG1 PLXNB1 TRIP6 PGBD1 ZSCAN23 ACKR3 RALGPS1 TCF7L2 TRIM46 ZBTB16 KAT8 BCL7C H4C8 WNT3A MST1 PHLDB1 ADD1 KHDC4 UGP2 TUBD1 HLA-DQA2 CLOCK BBS7 MFHAS1 HNRNPR SEC24C DUSP8 HSPG2 PHF10 LMBR1L YPEL1 LAMC3 USP19 ZCWPW1 FBXO42 TMEM131 MCPH1 TAOK2 PSMA1 GTSE1 DRAM1 MPL UBAP2L EVI2A FRMD4A PYGB XBP1 IGF2BP1 XRCC3 TUBA1B WHR1 C16orf95 DIMT1 NCKAP5 LHPP FAM170B TMEM161B ZNF589 WASHC3 RAB2A RBM12 DBF4B DNMT3B NPRL2 DPYSL4 ROBO2 EMILIN3 APOM EFNA5 SPINK8 RNF11 EXT1 FNBP4 SF3B1 TESC OTUD4 GNB2 HLA-DQB2 ZFP36L2 FANK1 GLCCI1 ITIH4 TRAPPC14 PLA2G1B RNLS CCDC12 HHIP DLG4 TLCD5 ADAMTS18 RAD54L BCL11A VIL1 SMARCC1 CSF2 IL34 TOP1 KMT2B ALDH1A2 C6orf47 SLC39A10 ROR2 LY6G5B RIN3 USP34 FBXO34 SCAPER MAPK7 CDK2AP1 CAMTA1 PXK FBN2 ENPP2 CDC25A C6orf136 EEF1AKMT2 LGALS9B BSN ATP6V1G2 GBA1 KIF21B MICOS10 SLC39A8 LIN37 KIF9 UMAD1 MYO9B IMPDH2 IP6K1 PAX7 UBTF ABHD6 ARHGAP12 ZSWIM8 CRB2 SENP1 ROBO1 ATAT1 VWA5B2 PTPN23 GRINA EML1 DBNDD1 CKAP5 RPS6KB1 TSC22D4 CILP2 ZGRF1 STRN3 RAET1E ACTR1A DUSP15 STH CLK2 TNRC6A ASCC2 BCKDK FXR2 ARID4A BICD1 OR12D3 ZBTB6 IGF1R SPATA7 UBE2Z RAD23B THOC7 EFCAB5 SIPA1 TLCD1 RAB11FIP4 UQCC1 ATP1B3 ADAM15 GATAD2A ENTPD6 EPHA4 TANC2 CD46 SND1 GPR88 TCF12 BTN2A1 ZSCAN12 PDGFRA CCDC117 RRAS2 LRRC71 MAP2 JADE2 TFPI ACKR4 ATP2A1 RPP21 ANKRD54 SH3GL1 GPR137B TUBB3 PIK3IP1 TMEM258 GFI1 WNT3 HARS2 CAMKV STX1B HIF1AN AARS1 ANGPTL2 ALX4 MPHOSPH9 ZHX3 EMILIN1 CHD7 SNRPD1 MTMR2 LST1 NRBF2 UMPS BLK SPECC1 SRR ABHD1 MAST2 SREBF1 WDCP ST3GAL2 EML5 CYP17A1 TRIM8 TMOD2 MPIG6B STIMATE-MUSTN1 PARD3 COX6B1 NAV1 CCDC90B NDUFAF2 SPATA21 AMT EHMT2 EFCAB6 PIK3R3 NFIX ANKRD42 PROS1 MIER1 CDC20 PDZRN4 BMPR2 H1-0 ILRUN ZBTB4 ST7L DRG1 RABGAP1 XKR6 ACSL6 TRIM26 TRMU EXOC4 DPH1 CSPG5 PRR12 KLHL18 ISYNA1 LYPD6B TPM1 L3HYPDH ERP29 QARS1 ZSCAN9 VPS4A PLEC AIF1 CRB1 HLA-F TTLL6 CCDC88A RNF5 NUCKS1 PTPRF RHPN2 VAX1 HSPA1L TNRC6B KAT5 NTN1 MAL2 PATZ1 ZBTB26 NRP1 RREB1 ARL6IP4 ASPHD1 CLN3 CSRNP1 C3orf62 TTLL4 CD68 PILRB FARSA PDHB ANKRD36C COPS4 UBXN6 NDRG1 UFSP1 DOCK9 CHMP7 ARHGEF2 UBA7 CDC42EP3 ILDR2 LSM12 FOXE3 CLIC1 CIART TRIM27 RFTN2 TAPBP PAIP1 GNL3 KIF2A SPTBN1 VRK2 WDR38 PPP1R3B ERCC8 CRIPT SUPT6H IL25 MST1R ASTL IER2 SHMT1 IGSF9 LATS1 DAB1 GDPD3 SLC16A10 ARF1 MYBPC3 LSM4 MAP3K1 MSH3 SFMBT1 HPGDS TFAP4 CDKAL1 STK36 RPP14 ATF6B JKAMP SSBP3 DENND4B MTMR3 TMT1A EFS COPB1 STRN TPM2 PLEKHB1 NDUFA13 SRA1 GON4L PLD1 PCNX3 DDB2 SDCCAG8 ADAM12 PILRA PROX2 SEC16A BCL11B SLC44A4 ATOX1 SMIM15 NCOR1 NIP7 GIT1 PLCG1 STX4 EIF2B5 REEP3 PPP6C GATA4 SUGP1 HDAC5 ACTN4 THBS3 SF3B3 SNAP91 FBXO31 ZDHHC5 MTX1 FANCA KIF5B CBFA2T2 PLA2G6 FANCL PAM DEFB121 EFNA3 WARS2 EMC2 UBE2L3 PCCB HLA-DRB1 FDFT1 MYO1B ICA1L SFTA2 GJC1 IQCJ DCC CA14 FBXL7 HP1BP3 C8orf74 AKT3 CCHCR1 MICALL1 PIK3CD PADI2 SNX2 STAB1 ATP6V0A1 HEXIM1 SLC27A6 C17orf58 PMFBP1 LAMC1 PDGFC FAM167A SEMA6A HTR1D MAU2 SLC35F6 CORO6 CFAP141 CPNE1 ESCO1 BDNF NF1 PINX1 FAM171B SGIP1 ZNF3 PSMD6 TRAIP MEIS2 EML6 CTSK POU5F1 CADPS GDF5 NUP160 COCH ITGB5 KLHL27 ZNF668 FAM117B MARK3 FUT9 ITGAV ASTN2 FAM76B PNMA2 KDM1A ABCE1 DALRD3 SNCAIP NECAB3 GINS1 MPND CHAF1A APEH PANX2 AFAP1 KMT2D PIK3C2A ABHD12 DAAM1 ORC4 XRN1 MAP3K11 GINM1 SEC31A CNTN2 FOXP2 SLIT2 FADS1 CIMIP7 BANK1 RHOA AGAP1 WNT4 NT5C2 TCF4 UROS CREB3L4 GDE1 BRSK2 MOB4 FGF17 DEFB136 TNKS CRHR1 SMARCAL1 DGKI RBM6 MAGOH HLA-DRA IPO11 APBB3 EIF6 PHF23 KLC1 CELF1 ARID1B KRTCAP2 SPMIP2 PTPN21 C1orf185 SENP3 LGALS3 POGK ARHGEF12 FBXL13 SLC22A4 KBTBD2 PTPN13 ARHGAP35 PSMD14 THBS1 MUSTN1 CENPW AZGP1 JAG2 GLT8D1 MSL2 EVI5 COL5A2 SPIRE2 PGPEP1 DLC1 CLDN7 POLR2A PRODH2 VARS2 SLMAP PI4KA SNAP29 NEK9 B4GALT5 FES ZIC4 RGP1 MUCL3 CCDC71 RAPSN PPWD1 SHROOM3 EIF2AK3 YJEFN3 FAM13A KIF1B SMARCD2 TRIM39 COL2A1 H2BC15 SLA FOXS1 PRSS8 CTDNEP1 CEP250 TFDP2 FOXD2 C20orf173 BBS9 MYLK2 SH3PXD2A PARD3B DDX19B GPATCH11 ZKSCAN1 MAST4 FDPS TM6SF2 SATB2 ERBB3 NEK4 WWC1 TMOD3 CYP20A1 NUP43 ZNF646 NHSL1 ZNF438 CAPZA1 OVOL1 CCP110 RFX4 TSR1 NSF SLC35D1 CD248 MOV10 CORO1C PRRT1 NUP37 TLN1 HEATR5B LYL1 ADAMTSL3 DOCK7 MKX RABEP2 DEF8 SLC66A3 ZNF608 VCAN KIAA2012 CTNND1 P4HA2 FAF1 GNA12 TRAPPC13 TUFM MCTP1 PCCA GNA13 ADK SLC75A1 PMPCA CHIC2 PCMT1 LARP7 PLXNA2 WNT9A CYP21A2 SNF8 FGFRL1 DEFB124 NDUFS3 ZNF322 RPL37A TNFSF12 ZNF423 NDST2 BMP4 GNPTAB WWP2 COG5 CCDC91 CCDC77 CEP192 HAPLN4 ZBTB22 IL27 DEPDC1B OR2B2 FLII DENND1A AGBL5 ZSCAN16 SZRD1 TOX3 PPIC RBBP5 ZNF436 MR1 FCHO2 ABRAXAS2 CORO1A EIF4EBP3 MAPK1IP1L GPBP1L1 PROCA1 COMMD7 PLEKHM3 RABEPK TRIOBP MLLT10 CELSR3 DNAJC13 RSPO2 TMCC2 GATAD2B SCAP MED1 GPATCH1 KCNK7 UTP4 RAB13 DEFB134 ZIC1 HECTD4 YPEL3 CAPN2 SFXN2 ALPK1 LIN28A NEIL2 QRICH1 TCTA COG8 HYAL2 SLC6A20 FSIP1 CCDC47 LTA TMUB2 UBAP2 FAM120B NFATC2IP TMED6 FBXL19 KIAA0825 FAM120A RPS6KL1 ARMH4 GRB10 TMEM69 GTF2H4 CLDN23 MYL11 GPR22 SPAG4 KPNA2 TLE4 PAX6 ARHGAP31 SCAMP3 ZNF786 SLBP TNPO1 AUTS2 AMPD3 TUT7 SELENOO CD19 ADAMTS3 TAOK1 SGF29 MIER3 NPIPB8 LRCH1 AGPAT1 IER5 GPR135 KCTD13 DEFB119 SLC35G6 VMP1 TNIK MAFF ARL17B WLS APC CDC42 PLEKHA1 FOXO3 MACF1 GOSR1 ALAS1 BORCS7 FAM107B ARB2A ASXL1 NADK PTPMT1 GPSM3 REM1 UBXN2A NDUFA2 APOBR FAM171A2 SORL1 H1-5 WNT2B CENPK MMACHC CHTF8 C2 GCAT EFCAB8 RNFT1 FGF18 PICK1 TMEM219 CELSR1 ACTR10 DDAH1 EIF3E JMY ABI2 NCAM1 ZFHX4 KMT5A PPFIBP1 UQCC5 DDAH2 ELOVL7 RNASEH2C UBQLN4 NYAP1 EDEM2 EIF2B2 STK17B ARHGEF11 SMIM19 FGD6 ATP5MC1 CGREF1 WDR55 ARHGAP20 ANKHD1 RIC8B THADA WNK2 ZSCAN21 PKLR TEX46 RSBN1L ABHD16A CHD6 TESK2 THSD4 USP3 STON1-GTF2A1L PRRG2 FOXP1 HDAC9 NAV2 SLC22A5 HROB NFIA JARID2 SEC31B HLA-DRB5 KCNK2 LPIN3 TSSK6 PPP4C NSUN3 CFAP36 CBX8 TRIM31 TAP2 TMA7 RUNX2 SPACDR ALDOA RAB6A

Column: 41467_2024_46817_MOESM4_ESM.xlsx-4_UKB_MAGMA_genes-Unnamed_9
Genes (1527): ZKSCAN5 EIF2B5 ACYP2 NASP VCL ZSCAN21 SEMA6A CPSF6 PDPR NDUFA2 PTPMT1 AGBL5 B4GALT5 USP19 VAX1 MTX1 TCF25 MUSTN1 C20orf173 LY6G5B NFIA KIF3B CPT2 MOB2 MC1R HCN4 LEO1 DAP3 TUBD1 BMP4 UBE2L3 EXT1 BAIAP2L2 FOXE3 TEX46 APCDD1 RAB6A ASAP1 ZSWIM8 ANXA9 MTRFR HM13 RBM5 WDR12 CHTF8 DNAJC24 MEPCE CLDN7 TIE1 PCCA EXOSC9 CDK12 SSBP4 VSTM4 LAMB2 FAM107B HEY2 GLCCI1 MKX NUCKS1 POLR2F TRIM32 ZDHHC5 VKORC1 MAU2 DAB1 PRAG1 ARB2A PDHB ARHGEF11 ELOVL1 ITGAV YPEL3 DEFB124 SUPT6H FAM117B ERI1 COCH SLC6A4 NMT1 SMIM15 NEK9 PARD3B KCNK2 ITIH1 ANKS1A HYI ARIH2 IL34 ELP6 IGF1 BNIP3L WHR1 AP4S1 HLA-A ABRAXAS2 MED8 PPP6C ZBTB6 ARHGEF12 PCCB IL25 PRRT1 NT5DC2 PTCH1 EIF2AK3 NRM MMACHC EHMT2 PLA2G6 KRTCAP2 LAMC1 TLK2 NAV2 MCCD1 NLN REEP3 CD46 MFHAS1 RPS13 USP34 KDM2B NSRP1 KLC1 JAG1 POU5F1 TLE4 PITPNM2 WIF1 UBTF UBXN2A ZBTB20 CHIC2 MTCH2 GPSM3 ZNF423 GCAT BOLL EML5 PIK3R3 RAPSN EVI5 MON1A SEMA3F HLA-DRA NCKAP5 GOSR1 USP3 PHLDB1 ACKR4 SNCAIP TRAF3IP2 LMBR1L LAMC3 ZNF398 H1-5 NEO1 SACK1C ALAS1 WDCP ATXN7 AKAP10 HSPA1L OTUD4 RAB29 CLDN23 RFTN2 HRK NOL4L FOXD2 HDAC5 TOX3 IQCJ INA SLC16A8 DPH1 CUEDC2 FNIP2 PDXDC1 CSTPP1 SPRY2 TNIK GLI3 NRBF2 NECAB3 BRSK2 NEK4 SENP3 SALL1 SH2B1 SZRD1 SHROOM3 PI4KA DAXX SH3GL1 SPPL2C TRIM46 SGF29 SEC24C SRR SNRPD1 MACF1 EGFL8 FOXS1 SLC75A1 ZHX3 BBS9 MYO9B MAPK1IP1L DBF4B ZIC5 CCDC17 ZGRF1 NDUFA13 COG4 PDE3A DEF8 TMEM69 RNASEH2C KLHDC8B VIL1 BDNF GATA4 ACSL6 SMARCAD1 TMED10 POU5F2 ARHGAP27 PLD1 FEN1 NF1 ST3GAL2 ZSCAN12 EPHA3 PPWD1 RABEPK NMNAT2 HLA-F LIN54 ZKSCAN8 REEP5 UBAP2 SNAP29 SEMA3A MTMR3 HARS2 CCDC117 PPP1R9B SLC35F6 TRIM23 EIF4A1 TRMT61A CEP120 CUX1 WNK2 C1QTNF4 TRIM39 FADS1 PSMD14 CAMKV KDM4B FBXO42 MICA SLC68A1 ARID1B ATP1B3 C22orf23 KIAA0586 TSSK6 CDC42 UBA7 FAM170B SNTB2 DDX6 LSM4 USP46 ISYNA1 HSPA1A UQCC5 MAP3K11 RAD23B MAST2 MOV10L1 NINL APC ZNF668 SLC44A4 PPP1R18 HAS3 RC3H2 TRPS1 NDUFB8 TRIM31 TRAPPC13 LSM2 EIF3L ZBTB46 YY1AP1 SPINK8 DRAM1 MSRA PLS1 ZNF165 C8orf82 PKDCC ARF1 FUT9 APOE PGD ZNF436 DDX42 PPP4R3B DDX19B STON1-GTF2A1L COPS4 DRG1 UBQLN4 MYBPC3 DNAJC1 NFAT5 RHPN2 PLCD3 ESCO1 SLC50A1 PRTG PMPCA CYSTM1 FAM120B GATAD2B RNF123 RASL11B HEXIM2 AP4M1 CCDC91 ENSA SETBP1 MEIS2 DNMT3B NICN1 TAOK1 CD68 ZCWPW1 RAB13 DEFB136 LIMK2 ACTR1A OR12D3 FZD3 PGPEP1 STX1B NBL1 PKD1 PROCA1 SLC22A4 CNTN2 CFAP141 EIF4ENIF1 YLPM1 KAT8 CLIC1 MAPT PTPN21 PDZRN4 GTF2H4 TTLL4 ZNF589 NOTCH4 DALRD3 TREX1 IP6K2 TAOK2 KIF1B TNFSF12-TNFSF13 C6orf136 PAM ARHGAP20 SLC35D1 TBX6 PM20D1 SOX10 C1orf54 STON1 ERO1B HIF1AN RNFT1 ATP5MF-PTCD1 CYP17A1 PDGFRA C17orf58 MPDU1 EGFR SYT11 RFX4 TRIOBP SUGP1 DDAH2 KLF3 CHMP7 NCK1 ENTPD6 FOXP2 ZBTB4 NDEL1 CMPK1 SLC41A1 ANKRD36C MAP4 MYRF PRDM6 PAX7 APBB3 DDB2 TESC SHBG CENPW ABHD16A ACAD11 ACYP1 EFS SLC45A4 CDK2AP1 HAX1 TLCD5 CEP57 RNF185 ZNF574 STH FLII RBM12 TUFM TUSC2 TMX2 MICALL1 CCDC77 VRK2 PLEKHM1 CELF1 FDFT1 ATAD2B CDC25A LIN37 ARHGEF2 HHIP PLCL1 BLK RAB11FIP4 ATP5MC1 BMP6 MOB4 HORMAD2 KBTBD2 RNLS CHD3 TFAP4 PSMA1 UROS ROCK2 ZNF608 ANKHD1 MRPS21 RORA GLT8D1 AUTS2 SLMAP TMIGD1 ZSCAN9 SF3B1 TESK2 PPP4C ZIC1 COL2A1 TRABD NCKIPSD PLXNA2 ICA1L WNT9A HROB EEF1AKMT2 AGAP1 NSF MAP1LC3B ZC2HC1C SMARCC1 KATNA1 APOM COPB1 PTPN13 BMPR2 ERCC8 CYP21A2 LRCH1 RAB26 COG5 MUC1 OMG EVI2B FANK1 HECTD4 PDGFC LPAR1 SFMBT1 NEIL2 KIF18B FRYL NHSL1 HSPE1 UQCC1 ADAMTS19 ZSWIM6 PXK CFAP36 FCSK TUBB3 ATAT1 ITIH4 CDKN2C RHOQ MLH3 TARS2 P4HA2 CHPT1 PLEKHA1 NUCB2 CD2BP2 EIF3E THADA UMPS SULT1A2 THOC7 EHBP1L1 THBS3 EFCAB6 IQCJ-SCHIP1 RABGAP1 FIMP1 HAPLN4 NAA25 PLA2G1B TMEM52 DDX39B DUSP15 PRKAR2A ISCA1 GIGYF1 PRICKLE2 LRP8 GBA1 NCAM1 TOM1L2 PHF23 CDC42BPA SMG7 ELAVL4 PPIC PDLIM4 VEGFA SEC31A ANGPTL2 FBXL20 RPL37A ADK ZSCAN16 AGPAT1 SLC4A10 TRAPPC14 HBP1 ERBB3 SPATA33 PATZ1 OVCA2 PLEKHM3 ERP29 WNT4 AKT3 SPECC1 AMT MLH1 VMP1 SLC12A8 NEU1 RBBP5 RAPGEF2 TNRC6B MYL11 ADAM15 FNBP1L SYBU HLA-B ALKBH5 TSC22D4 SCFD2 CALML6 KTN1 KIF5B KLHL29 LLGL1 SPAG4 FSIP1 LHPP RAET1E SLF1 CAPN2 CELF4 XPR1 MFSD2B ADAMTS8 BCL2L1 PRSS8 CRIM1 TNFSF13 ABI2 MAPK3 PSORS1C1 TRMU FARSA PROSER3 ERCC6L2 APEH MITF MTMR9 CZIB CCDC175 ANKRD42 SLC26A6 EMILIN3 PRDX1 PTPN23 PFDN1 ERVMER34-1 ATRIP SLC16A10 BCKDK ENPP2 ZKSCAN1 CBX8 GPC2 TP53I13 SMIM19 GNPTAB TRIM38 FAM120A MPL CDHR4 KHDC4 MUCL3 STX6 BCL7C PLEKHH3 DENND4B PBRM1 KIF20B STAG1 VWA5B2 NDST2 ZFHX4 LATS1 SLC39A8 SPNS1 WWC1 PADI2 JARID2 ZFP36L2 LRRC17 LAMC2 HBEGF FNBP4 ACTN4 NRP2 RAB34 TMEM258 TANGO6 ARL17B SZT2 ZBTB26 TSC22D2 ZSCAN23 TRIM27 BSN PSMC3 PROX2 AMPD3 PAPPA CPD SPMIP2 RIT1 UMAD1 TNXB IER5 SLC6A20 DDX19A KAT5 LY6G5C PCDH7 SLC45A3 ATXN2L NBEAL1 PIK3C2A EPM2AIP1 TUT7 FGD6 FAM13A FAM53B EMILIN1 SLC35A4 LY6G6C H4C8 FBXO34 WDR46 KIAA1614 PINX1 ELOVL7 NME6 SHLD3 PLXND1 MED19 MEF2C ANK3 FBXL13 TMUB2 LYRM7 ASTN2 UQCR10 SATB2 ZNF786 ABCE1 MAL2 SOX7 TLCD3B PRRG2 CAMK2G FCHO2 KCNK7 NBEAL2 CCDC90B MSX2 DDR1 POLR2A KIF9 KMT2B GFI1 IGSF9 TTC39A RUNX2 RPP21 PARP10 HCN3 ENTR1 WWP2 ACTR10 MAPK7 MPND PMFBP1 EMX1 GATAD2A CKAP5 MLLT10 CHD7 SH3PXD2A ZNF646 BTN2A1 ARL6IP4 TCF7L2 ADRA2B GBA2 NPIPB8 CPNE7 EVI2A ELL RIC8B PPP4R3A TRIM26 DOCK7 NFKBIL1 CAPZA1 MAP2 TM9SF4 SETD1A CNOT9 DAG1 EIF2B2 NYAP1 CELSR3 FBXL19 GPR22 PILRB EML1 FAM167A ZFP57 CDSN EDEM2 FURIN CNNM2 OGFOD2 THSD4 COMMD7 C8orf74 EIF6 NUP43 STAB1 KANSL1 PRPF3 ARID4A PLXNB1 CDH11 POU3F3 QRICH1 APOBR SSBP3 RABAC1 ZKSCAN3 LY6G6F HLA-DQB1 KLHL18 FGF17 SPDYE3 LRRFIP2 PHF1 SLC35G2 STIMATE FOXP1 IER2 CTSK SND1 LIN28A PILRA FGFRL1 GNB2 STIL KHK SCAMP3 NOSIP MSL2 MFAP2 RREB1 ATP2A1 CRIPT MARK3 RBM6 CORO6 WBP1L UBE2G1 NRP1 TUBA1A CHPF2 MUC21 RGP1 H2BC15 REM1 DAAM2 SUFU SPI1 BICD1 PAPPA2 HDAC9 MAPRE3 DOCK9 TAPBP DLGAP5 ACVR2A PVRIG KIF2A ARHGAP31 SCAPER TCF12 WNT3A LEMD3 SF3B3 DDAH1 CELSR1 MIER3 DLG4 SNX2 SNAPC4 MRPL32 TMED6 TTLL6 PLCG1 AGBL4 HLA-DRB5 MYO1B CSNK2B NFIX ANAPC10 CSRNP1 PSMC5 CNPY4 STAU2 IGF1R RNF11 PIK3IP1 HLA-DQA2 TAP2 ID1 ATP13A2 NDUFAF2 FAM171A2 FOXO3 SMARCAL1 CADPS ZNF3 SCHIP1 SLC25A20 PAWR UFSP1 RNF5 AGAP3 ARHGAP1 ANKRD54 STAG3 FADS3 SLC35G5 EMX2 NCR3 RAPH1 POLR3B SSH2 FES PLEC LRRC41 PRRC2A MAGOH IHO1 DPEP1 GPATCH11 SPIRE2 TPM1 AGRN COX6B1 GPR137B SRA1 BBS7 RRAS2 CPEB4 HIC1 FBXW12 MYLK2 CYP20A1 WNT3 CORO1A CCDC51 MSTO1 UBAP2L TMEM129 NUP210L PKD2 GPBP1L1 H4C13 H2BC13 IL27 CRHR1 MR1 C4orf36 FXR2 COG8 DAAM1 TMEM131 GDE1 UGP2 SLA MST1R CRTC2 AZGP1 ASXL1 TLN1 CLN3 PXMP4 TPX2 TPM3 NCAPD3 TNFSF12 CORO1C HNRNPR COX4I2 TNRC6A ADAM12 HLA-DRB1 CEP112 PPIL4 LGALS9B PARPBP PSMA3 TBC1D5 RALGPS1 MOV10 SLX4IP CAMTA1 ASH1L CIMIP7 CCP110 AFF1 ZNF276 CTDNEP1 DPYSL4 WNT2B DLK2 PTPN1 ALPK1 HSD3B7 UTP4 H2AC16 PTPRF FADS2 MAPK11 PRR12 CTSB ERC2 DACT1 SLIT2 SLC22A5 RAD54L ECM1 PANX2 YPEL1 WDR1 EIF4EBP3 ADAMTS3 BCL11B WLS SNF8 HSPB6 JMY CCDC47 TNPO1 PHC2 SMARCD2 SPACDR PSMD6 ECE2 OLA1 WDR55 EFCAB5 SPATA21 MIXL1 GPANK1 CARF OTX2 ATOX1 HLA-C NFATC2IP GPATCH1 FIP1L1 KIAA1755 ATF1 DIMT1 COL5A2 OVOL1 TM6SF2 LPIN3 PID1 RSBN1L GPR88 ABHD1 ORC4 SCAI DLL1 PRODH2 SEC31B DCDC1 ACKR3 PYGB CFB MICB DSTYK MAP3K1 IMPDH2 GPAT2 CILP2 ASCC2 CREB3L4 ZNF322 GRB10 LST1 CALD1 GIT1 LTA NDRG1 P4HTM SUPT3H HFE SKIDA1 NIP7 KIF6 CRB2 JADE2 FAT3 ANKRD13B TP53BP2 STX4 UBE2Z TPM2 HEATR5B HSPE1-MOB4 THBS1 SPATA2L WDR75 PPIL2 MYH10 SPTBN1 SLC60A2 PHF10 DLG2 MADD RSPO2 CA14 CD19 HSPA5 COA8 RNF39 ZBTB32 PLEKHB1 NOL12 MINAR2 CEP192 AS3MT KIAA0825 KMT2D VEZT AFAP1 CDC42SE2 SLC35G6 FAM76B INPP5E DIP2B SLC2A4 SKIC2 C1orf185 NUAK1 LRP11 NR2F1 ZBTB22 MTMR2 GINM1 SEMA4D ZIC4 PICK1 MAST4 PKLR TUBB BANK1 TMEM219 NAV1 SLC4A1 MCM7 CCDC88C DEPDC1B MCPH1 ADAMTSL3 ALX4 ADAMTS18 DLC1 LEKR1 GRINA RIN3 SLC39A13 CHAF1A FBXW8 EXOC4 LUZP1 GDF5 NPRL2 PSENEN ITGB5 SLBP ANKRD11 BLMH CALCRL HSPG2 GON4L L3HYPDH CLCN2 CAMK2N2 DHX32 RP1L1 JKAMP KPNA2 ASPHD1 MYO15A NT5C2 GNA13 PLCD4 DLST RABEP2 ABHD12 TOP1 GTSE1 STK17B KDM1A KMT5A ADD1 TMOD2 FANCL NFS1 PTBP1 ACBD4 KIF21B CEP250 CHD6 ABT1 TAF6 NCOR1 CBFA2T2 ANKHD1-EIF4EBP3 FAM186A TMEM161B TMEM273 OR2B2 DUSP8 BCL11A YJEFN3 MUC22 LYL1 SLC20A2 MAFF FAM171B NPHP3 C16orf95 RPP14 CCDC71 AIF1 C6orf47 PAX6 MEIOC SENP1 EPHA4 NUDT14 PLEKHA7 MCTP1 STN1 CCNC VCAN MAPRE1 XBP1 CDC20 PSORS1C2 ASB16 PDE3B TRIP6 CHSY1 INS-IGF2 BAG6 ZBTB16 PRR30 NAV3 EMC2 WARS2 C3orf62 WDR6 WNT8B SULT1A1 HYAL2 TACC3 POGK DEFB134 MRPL11 SP1 TMT1A VPS9D1 AMZ1 ATF6B ZNF652 WASHC3 PRSS12 TRAFD1 ARHGAP35 SERPIND1 SGIP1 TMEM81 MSH5 TCF4 TASOR CCDC163 VPS4A SDCCAG8 XRCC3 PBX2 ARHGAP33 LRRC71 MICOS10 DOC2A DMRT3 EFNA5 SPCS1 CDC42EP3 DENND6A XRN1 ATP6V0A1 GPR135 SIPA1 CKB GOLGA1 ARFGAP2 ZNRF3 MYO16 NR1H3 NR2F2 EML6 DPYSL2 EFNA3 CCDC12 RPL6 TG CLK2 DEFB119 SCAP BTN3A2 SMG6 ZNF438 GIP CTNND1 EFNA1 GINS1 STRBP INO80E SEM1 LAMTOR4 FDPS C6orf15 DPYSL5 CYP27A1 BPTF DENND1A NSUN3 NADK MIER1 LTAP1 LYPD6B ZNF425 USP1 HPGDS MSRB3 USP4 TCTA ZKSCAN4 CRB1 CD248 ABHD6 LIMA1 TNKS TFDP2 PDF TRAIP STRN3 KLHL27 ALDOA RAB2A SREBF1 PPT2 STK36 EFCAB8 H2AC14 ROBO2 TCF19 MMP24 ENTREP3 FRMD4A FGF18 RHOC PPFIBP1 TSBP1 PCGF6 XKR6 SGTB TLCD1 HMGA2 VARS1 INAVA DNAJC13 FBXL7 ARHGAP23 FBXL17 BORCS7 SORL1 NTN1 PNMA2 SRP19 FANCA NUP37 PGBD1 TANC2 CCHCR1 RPS6KL1 SPATA7 RHOA ENO4 GAL3ST4 CDKAL1 DGKI TRIM39-RPP21 CCDC88A GJC1 PROS1 PIK3CD SHTN1 UBXN6 MARCKS JTB C2 RILPL2 SIDT1 LGALS3 SLC39A10 HSPD1 VWA7 CPNE1 HLA-DQB2 SFTA2 CCDC66 TMEM101 H1-0 SNX24 JAM3 DEFB121 CSPG5 MSH3 SLC17A3 TMCC2 SNAP91 PCNX3 TBC1D10B STRN PPP1R3B GALNT12 FBXO31 ATP6V1G2 HLA-DQA1 VPS35L GNL3 HTR1D CDK6 MED1 ASTL ILDR2 CSF2 PARD3 ZSWIM7 RAD51B CENPK RPS6KB1 SDHB CFL1 GNA12 TRIM8 FAF1 GMNC NUP160 CLOCK DPP4 FGFR3 EIF4G3 ZNF771 SELENOO SLC66A3 DHX30 ARMH4 RPRD2 ACADVL IGFLR1 STRADA ZSCAN31 ANGPTL1 PRDM16 NCOA7 ANGPT1 ST3GAL3 MST1 TMOD3 ZNF142 KCTD13 MDM4 ROBO1 AGER SLC27A6 SHMT1 ATG14 ZNF48 SETD2 HP1BP3 VARS2 FBN2 KBTBD4 MICOS10-NBL1 ILRUN TSR1 MPHOSPH9 AGBL2 CCND1 DCC LSM12 TMEM214 NDUFS3 COQ10B CIART HECTD1 TMEM165 ALDH1A2 CGREF1 WDR38 SEC16A ARHGAP12 LARP7 STIMATE-MUSTN1 USP37 MPIG6B RELA NTAN1 SLC39A1 HEXIM1 IP6K1 IPO11 ST7L IGF2BP1 ADAMTS9 JAG2 TUBA1B RUNX1T1 GDPD3 TFPI SNX32 AARS1 ROR2 PAIP1 AKR1A1 NPM1 TMA7 PCMT1 SFXN2 DBNDD1

Column: 41467_2024_46817_MOESM4_ESM.xlsx-4_UKB_MAGMA_genes-Unnamed_11; 41467_2024_46817_MOESM4_ESM.xlsx-4_UKB_MAGMA_genes-Unnamed_20
Genes (37): MSRB3 UBE2Z PLEKHM1 SPPL2C TBC1D12 FAM53B ARHGAP27 NDUFAF2 MAPK7 STH GIP WNT3 SUPT3H ZIC1 GPSM3 APOE EEF1AKMT2 APOC1 MSRA ABRAXAS2 VRK2 ACBD4 XKR6 CRHR1 FHL5 MAPT ZIC4 SLF1 CADM2 KANSL1 ANO1 UFL1 EPHA3 ARL17B PLCE1 AMZ1 NSF

Column: 41467_2024_46817_MOESM4_ESM.xlsx-4_UKB_MAGMA_genes-Unnamed_22
Genes (1366): NEK4 DLC1 IL27 C1orf56 TRPS1 PRTG MST1R TMA7 VPS35L TRIM8 KPNB1 CIART MINDY1 FAM120A PADI2 PKDCC NUP210L CCDC71 NINL NOA1 RERE FAM53B SLC17A2 FZD9 CFL1 SGF29 H2BC5 RREB1 SIX1 BNIPL MEIOC ORC4 MADD TRIM38 AMHR2 EMILIN1 POU5F2 SNRPD1 MAGOH QRICH1 BORCS7 KIAA0825 DAAM1 GCAT HFE STAU2 ATF7-NPFF CCDC117 MMAB GNL3 ZSWIM6 KMT2B CZIB FGD6 MTMR2 ADAMTS3 ANHX SPAG4 SCUBE2 MLLT10 STX6 RALGPS1 ATXN2 MACROD2 PHLDB1 ATOX1 DCDC1 CDC20 ETS1 HM13 CDKN2C NSUN3 IP6K2 CCDC88C SLF1 DEPTOR HLA-DQA1 BCAS3 ZNF891 PLEKHG1 ENTPD6 LPIN3 MTHFSD TBX6 HBEGF H2AC6 NFS1 PPP2R3A CORO1C HYAL3 PIK3IP1 ISYNA1 TIE1 MUC1 FBF1 UBTF SH3PXD2A SPMIP2 GLS LRRC17 ACTL6B SGTB EYA4 TP53INP2 LSM2 EEF1AKMT2 ZNF268 POLR2F TAL1 NCR3 CORO1A STAG1 ZNF423 IGF2BP1 USP38 SPI1 HORMAD1 BCL7B FTH1 RBM6 SIPA1 BTN2A1 BMP6 AFAP1 EFNA3 NYAP1 APOM LAMC3 NISCH DARS2 SLC39A13 ZKSCAN4 TNFSF13 HECTD4 PM20D1 MCL1 GPR155 SPPL2C USP19 PCCB GFPT1 P4HTM PCMT1 LMX1B HSCB WNK2 JMY PCCA CREB3L4 EML1 SULT1A2 PLEKHM1 TOX3 LUZP1 MIB1 SPRY2 UBA7 WNT4 PROX2 TG BAMBI ANKS1A GLYCTK CKB AGAP3 NASP VEGFA ANGPTL2 SLC39A10 GNB2 SKOR1 DCST2 LRP4 ZBTB32 NOTCH4 SRRT TF WNT2B DRG1 SULT1A1 NFIX FAM171B PSMA3 SFTA2 ALG3 UQCC1 AKT3 FEN1 RIN3 SOCS2 XKR6 HMGA2 SLC17A3 ATP1B3 MDK GIP TMEM258 SUFU EIF2B2 SND1 MOB4 WDR6 SFRP4 BMP4 SF3B1 GRINA PPP1R3B KHDC4 RAB11FIP4 ITGAV CSRNP2 TUBA1A FADS2 SETD9 H3C12 DBF4B SKIC2 PSORS1C2 VPS26B SCAI SETBP1 JTB CPLANE2 ERBB3 ZBTB9 TBKBP1 APEH ASH1L SH2B3 PICK1 EGFL8 UNK PVRIG KANSL1 UBXN2A TBC1D10A ADAMTS18 KLHL27 MEF2C EFNA4-EFNA3 APOBR TCF12 ENSA AGER NSRP1 SOX6 ITGB5 LIN54 CPD CCDC171 DCST1 ZSCAN9 ERGIC3 NEK9 RBBP5 SKAP1 WHR1 DNMT3B ACKR4 TMIGD1 ZFP36L2 VCL PDE12 POU3F3 ERC1 LEF1 DLX6 STAU1 GON4L PLA2G6 PPP4C BNIP3L OR2B2 ZKSCAN3 SPCS1 ZSCAN12 HARBI1 GPANK1 EVI2A NCOA6 SLC22A5 MUS81 PISD MTRFR CD68 FBXW12 SIDT1 SLC12A9 UBALD1 STAT6 NARS2 NDUFAF2 FDPS LRP8 CAPZA1 TPM2 APOE LLGL1 UBE2Z ADAMTS13 CCDC17 SEPTIN9 RAPSN SLC35F6 ACTR10 UBE2L3 GNA13 ALX3 OVOL1 C1orf54 EDEM2 RELA MEPCE EBF1 STAT1 COL14A1 NAV2 SH2B1 ANKFN1 PAWR TREX1 ROMO1 GLRA1 CORO6 ZSCAN16 ZNF276 BBS9 SEMA3D HEXIM2 TTC28 DNAAF19 RNF185 KIF5B ASCC2 PIK3CD RNF11 PDE3A ADAMTSL3 FES RSPO2 KDM4A SLC45A3 POLR2A ACSL6 DEFB136 FBN2 SDHB ZHX3 RTN1 VWA7 PGAP3 ERG PLEKHH3 HLA-DQA2 PARD3 THNSL1 MTUS1 TMEM69 CDKAL1 PKHD1 AP4S1 NEIL2 SCAMP3 CTSB IGF2 STIMATE-MUSTN1 UMPS CSTPP1 SENP3 PCNX3 TSC22D4 ANXA9 SZT2 ZBTB16 LACTBL1 SLC35G5 VRK2 AKAP10 ATF7 MAST2 HYI CDHR4 DMRT3 FOXP1 FNIP2 ARHGEF12 DCAKD RBM39 ZFYVE21 MTMR9 VARS2 CENPL SMIM19 ENO4 CALD1 GAB2 CEP120 CKAP5 ACADVL PITX1 NUP160 RNF123 TNRC6B UQCC5 ICA1L CHSY1 KLHDC8B TRIP6 TARBP2 SLC44A4 SCYL1 CAVIN1 RFX4 ELOVL1 TRIM27 ECM2 MVK GOLPH3L WDR38 SPINK8 SLC22A4 LRRFIP2 CCDC18 LIN37 SLC12A8 DIP2B SMIM15 CPA3 MECOM LAMC1 TSR1 CLCN2 CIMIP7 PRDM6 OSM TAB2 ECM1 BPTF COASY ZIC5 PI4KA WDR82 CRTC2 POU5F1 MAP1LC3A RASL11B LMBR1L ADAMTSL4 FLII SERPIND1 AUTS2 FAM167A TUBG2 DSTYK SCAND1 SHF ITGB3 NR1H3 SEMA6C CPNE1 RTEL1 SLCO1A2 GIT1 SCAND3 PINX1 JAK1 ARFGEF2 GSDMB DYNLRB1 SZRD1 KIF6 VEZT PRUNE1 ARF4 EFNA5 FAM170B NOL4L EXOC6B KLC1 ACVR2A PDE7B HP1BP3 MAIP1 UBQLN4 KMT5A EPO EVI2B CD19 GOLGA3 SMARCAD1 XRCC3 GPSM3 SUPT3H ZC2HC1C MYO15A FOXO3 REST MSI2 UNC13D RP1L1 ADAM12 TAOK1 PKM TUBD1 BCL11A ITIH1 SYT11 GID4 DNAH1 ZSWIM8 BAP1 ALKBH5 CENPA SREBF1 SSH2 SLC27A6 ANAPC10 DRG2 ATP2A1 ACAD10 FAM76B DOCK9 SYT1 IFRD2 C20orf173 SHLD3 RETREG3 LATS1 BCL2 PPT2 PLXNB1 AGBL5 ZNF142 GABBR1 THSD4 SLC6A4 RBM5 EMILIN3 SNX32 ABHD1 DENND4B LEKR1 CAPZB SNX2 KLHL20 GREB1L FIP1L1 NT5C2 CDC42BPA ERP29 HSPE1-MOB4 C22orf23 TRAIP CMPK1 LTBP3 MAP3K11 MINAR2 CYSTM1 GNA12 SLC68A1 CEP250 HSD17B1 SETDB1 ADK ACAD11 RAB13 CLTC TNIK CCDC43 DDB2 RALY MLXIPL PCBP2 MAPKAPK5 HIGD1C TRIM32 BLK RDH14 CAMK2N2 AMIGO3 SLC11A2 NHSL1 DAP3 PLEKHO1 MAPRE3 EFCAB5 ZSCAN23 SEMA3A MLX SEM1 DPH1 CBX5 NR2F1 DNAJC1 PLD1 PILRB MACF1 PLCG1 PSMC3IP RNFT1 SLC16A8 IMPDH2 SLC5A5 ERCC8 SV2A SLC38A6 CARMIL1 PPWD1 EHBP1L1 H1-5 ATAT1 C6orf47 P4HA2 EFCAB13 VPS9D1 TSC2 ZAP70 FOXN2 CAMKV GDF5 EFNA1 GMPPB WNT5A TRIM31 MPDU1 COL4A2 HCN3 TAF2 KLF3 C8orf74 ATAD2B TLN1 DDR1 MAP2K5 ADAMTS19 PRPF3 TMCC2 BAG6 HEXIM1 ZNF652 PRKAR2A FAF1 NAA25 CAPN12 WNT9A SLMAP EVI5 EFNA4 ATRIP JAG2 SP7 FANCL MUSTN1 TBX1 R3HDM2 ANGPT1 COLEC10 CDC25A TNKS PRDM7 ACP2 ARMH4 CD46 ERBB2 CYP20A1 THADA EIF2S2 NF1 TARS2 FAM187A HLA-G PFDN1 TNFRSF11B CERS2 ABRAXAS2 NBEAL1 TRIOBP CGREF1 ERF SOX7 PSMC3 TRIM26 MYO1B EFS GFAP DRC3 ABCB9 IL3 ST7L TMEM167A MAP3K12 NME6 PILRA DEFB134 CCDC51 GINS1 SLC39A1 CSE1L ATXN2L AFF1 JAM3 AKR1A1 PPP1R9B LAMTOR2 KIF18B STRN HYAL1 PRR23A INS PIK3C2B NDUFS3 CNNM2 DDX6 NDST2 ESCO1 HLA-C MAP3K1 VWA5B2 FRMD4A SFXN2 QARS1 TRIM65 PKLR HDAC9 DEPDC1B SPIRE2 IFI35 HLA-F PROS1 KMT2D KAT8 LST1 RSPH6A ABHD3 ABCE1 COL11A1 CTSS FANK1 ATP6V0A1 DNMT3A OMG TYW5 MFHAS1 TRIM39 RNF5 BMP8A C1QL1 ERC2 HLA-DRA NEU1 PACSIN3 DNAH7 EPM2AIP1 PABPC4 VSTM4 BTN3A2 GMNC DAAM2 MSL2 DR1 EPHA3 GTF2H4 SNF8 ZBTB20 OR5V1 ZNF3 TUSC2 PRKAG1 STIL CEP112 SYNGAP1 SP1 TUFM TWF2 SYBU RUNX2 TUBG1 BAG5 SMG6 ITCH ARL3 STAG3 EIF2B5 SHBG SENP8 C2orf69 C4orf36 MR1 MTMR3 FHOD3 IGF1 AMZ1 FGFR1 ITGB8 BET1L ECE2 MCPH1 TRAPPC13 PRKAG2 AS3MT XBP1 CHEK2 SPATA33 RIC8B CHFR NSF ANGPT2 ZIC4 DLST CSF2 KDM1A ERCC6L2 FADS1 FBXL19 ALDOA ADAMTS9 FGF17 ADAM15 TBL2 FSD2 STK17B PHF1 RILPL2 SHTN1 FOXD2 SIX6 KBTBD4 RAB29 ZFP36L1 DNAJC13 ANKRD11 ARID4A MAPK7 FBXO42 FAT3 AMPD3 HLA-DRB1 RIT1 GSDMA STRIP1 HMBS TNFSF12-TNFSF13 FURIN MOV10 SNX24 STN1 KAT5 H2BC15 RPS6KL1 H1-6 CSNK1G3 TMED5 ARHGEF26 STAB1 C16orf95 HLA-B ATPAF2 ACTR1A TRMT11 PKD2 TSBP1 MFAP2 SLC13A3 GBA1 SIRAL2 ZBTB4 XRCC4 ESPL1 THBS1 ACTN4 MICA BAIAP2L2 PRRT1 SLC17A4 PLA2G3 ALAS1 LIMA1 IP6K1 TLCD3B AGBL2 RPL6 CTSK ACO1 GPBP1L1 YY1AP1 DSCC1 TRIM46 PPRC1 EIF3E GINM1 ALDH1A2 CPT2 TCTA LIN28B RAD51B ERI1 AGAP1 SCGN PRR13 HSPB6 DDX39B TRIM23 CDK2AP1 LY6G6F KCNK2 H2BC4 BRAP NUCKS1 SLC25A20 SSR2 CPED1 PNMA2 H4C8 SUGP1 RPP21 GSK3A FAM131A SPTBN1 PARPBP DACT1 TNFSF12 STRN3 TFR2 KCNK7 FBXO31 WASHC3 PBRM1 ABHD16A SLC39A12 OTUD4 PPIC FXR2 LPAR1 DNM3 PKD1 COG8 UBA5 TANGO6 BNC2 OR4B1 NUP43 NAGLU RHOA TUBB DGKZ DDN FBXL5 PIK3R3 VAX1 FMNL2 H1-0 TCF25 MSH5 DCLK1 CNTNAP1 GOSR1 MSX1 SPDYE3 NEURL1 ATP5MC2 TFPI MTMR11 EGFR FOXP2 TLCD5 ISCA1 MICALL1 TFCP2 G3BP1 AJUBA GJC1 EXT1 CHD6 ABI2 CD248 FAM117B POLR2B TM6SF2 MLH1 ZIC1 SKIDA1 WWP2 BAZ1B SLC4A1 PARP10 RAPH1 BOLA1 HEY2 CSNK2B MAPK3 ATP6V1G2 HSPD1 MST1 MSRA PDLIM4 SERPINC1 EHMT2 SLX4IP ATG13 DPEP1 PASK TEX46 NMT1 MUCL3 FOXL1 PDGFC HLA-DQB2 STIMATE H1-1 UQCR10 MPHOSPH9 CENPK ARB2A KATNA1 ZNF311 NKAPL YDJC RPL37A TUBB3 ABHD12 WWOX ARFGAP2 FBN1 CHTF8 FNBP1L RAI1 RABEPK CCDC91 ALX4 RRAS2 VARS1 CCDC175 SIRT4 RFTN2 KIF1B VMP1 PPP6C PXK ZCWPW1 NTN1 PROSER3 MLH3 TXNDC5 CNPY4 ZNRF3 PARD3B ACBD4 PGR DAG1 TCP11 TLR9 MPL COL5A2 MMACHC VCAN SF3B4 VPS45 ZBTB37 AFG2A SPATA2L RELN PLCD3 ARHGAP1 ARIH2 TMEM131 HROB HDAC5 HPGDS NT5DC2 C3orf62 CLIC1 STAC3 FNBP4 ASB16 ZNF589 TBX15 MAU2 RNLS MTX1 RASSF1 PSORS1C1 STH PTRH2 NAV3 CCDC88A JKAMP SFI1 UBAP2L LRP11 UTP4 TRIM47 HORMAD2 NR2C1 TP53I13 C6orf15 COA8 SEMA3F ABLIM1 HEATR5B TRAFD1 TUBA1B FANCA MTCH2 RPS6KB1 SLC41A1 SFMBT1 TOP1 EPCIP CCHCR1 PPP4R3A IFT22 ST3GAL2 MYBPC3 CDH11 GATAD2A RHOC WNT16 FCF1 NPM1 CACFD1 BSN MYRF EIF4ENIF1 GPR135 CFAP36 PTPRF HIGD1B IDUA L3HYPDH MICAL3 DOC2A ARL17B HIC1 PTCH1 TOM1L2 C14orf39 SLC6A20 ATF1 CRHR1 ABT1 DENND2B KIAA1755 SLC45A4 USP4 LIMK2 ZNF322 OR12D3 PIPOX ACYP1 MC1R INS-IGF2 AGPAT1 TMUB2 NRM IHO1 CENPW DPP4 PRRC2A ADAMTS8 GLI3 CHRM4 FSIP1 ZBTB7A TRIM39-RPP21 STK36 ZNF438 GOSR2 NICN1 CYP17A1 AP5B1 MAPT PLA2G1B AIF1 NPEPPS PDE8A ZMYND10 PGBD1 MON1A NUAK1 MYO9A WARS2 ZNF165 ELOVL7 SLC25A37 DPYSL5 RABEP2 IL34 ZNF10 FOXE3 CYP21A2 MARK3 PTPN13 LRCH1 TFDP2 KDM6B PYGB EIF6 ITIH4 EIF3L PLCD4 PGD PBX4 ROCK2 OTX2 SEMA3G SLC50A1 ARNT NPHP3 WNT3 MED8 KPNA2 TCF7L2 PBX2 CCN3 ELL AMBRA1 DST CDC42EP3 OGFOD2 TPM3 TUBA1C F2 IGFBP7 ACHE PLCL1 OR4C5 GATAD2B ARHGAP27 C6orf136 EIF4G3 WDR75 C2 ALDH2 THBS3 ENPP2 INHBC GATA4 CCR10 HAS3 MTF2 DDAH1 TSPAN19 WBP1L ENTREP3 EXOC6 TUT7 HLA-DQB1 MAL2 SCFD2 AMT CC2D2A YLPM1 PTPMT1 ZKSCAN1 SOX10 RC3H1 H2BC13 FER MICB LRRIQ1 DHX36 RNASEH2C GALR3 KIAA1614 HHIP EFTUD2 WDR12 SLC20A2 AGAP5 SLC35G6 TCF23 BOLL MGMT ZSCAN31 TMEM214 RPS12 EIF4G1 EFEMP1 TMEM81 ARL6IP4 ANKRD54 ATF6B JAG1 DDX19A NCAPD3 ZKSCAN8 UFSP1 ROBO2 NCOA7 CEP57 PTPRJ ARHGAP20 PARP6 KHK MYO18A FGFRL1 ANKRD13B GLT8D1 FAM13A SRR SLC17A1 PITPNM2 C1orf185 PLEC ILRUN TMED10 MSTO1 USP35 MAFF ATP5MC1 TCF4 C17orf58 HLA-A PATZ1 CENPP DPYSL2 NUP37 SNCAIP ARID1B ATP13A2 SLC10A6 DEF8 ZFP57 DALRD3 TTC39A PPP1R18 GRAMD2A MSRB3 ATXN7L3 PRR30 RAB26 LMX1A RPRD2 TFAP4 ASTN2 YPEL3 LAMB2 GIGYF1 CLN3 KRTCAP2 KLHL24 CRIM1 ARHGEF2 DRAM1 FRAT1 TNXB SNAP29 ADAMTS6 CUX1 CLK2 TRMT61A HSPE1 PAPPA CHMP1A PIGU TCF19 FDFT1 SSBP4 RBM12 TMEM116 CARF CALCRL CELF1 LY6G6F-LY6G6D TMEM273 ARHGAP12
